Paper: PMC9975585
Source: Rummagene, which extracts columns of genes from supplementary tables. Genes are given as human symbols even where the study used another organism, and not in the table's order.

Column: Table_1.xls-Sheet1-Primers_used_for_RT-qPCR
Caption: 2 −ΔΔC(T) method and normalized to GAPDH. Primers used for RT-qPCR are listed in **Supplementary Table 1**  Primers used for qRT-PCR  Click here for additional data file
Genes (6): BCL2, IL18, NLRP3, CASP9, GAPDH, CASP3

Column: Table_2.xlsx-cellular_process-FLOT2
Caption: CH25H overexpression cells followed by ALV-J infection, compared with the EGFP overexpression control group (**Supplementary Table 2**)  The function annotation, ontology classification, biological process analysis, molecular functions analysis, and KEGG pathway analysis of candidate CH25H-interacting proteins  Click here for additional data file
Genes (111): ARHGDIA, DYNC1I2, ANP32E, NOP14, SMG7, CTNNA1, MYF6, ITGAV, SRPRB, PSMD6, UGGT2, SAR1A, PDLIM5, ARPC2, SDCBP, SNX9, TMED2, SLC6A5, PSMC5, AARS1, SFXN3, SOD1, ACTN4, PFN2, RPL10, ADSS1, DTYMK, UBP1, TUBA4A, PPFIBP1, RAB5B, ALYREF, HMGA2, EIF5A, PSMD14, MAX, LMTK1, YWHAG, TFAP2C, SNRPE, RAB5C, ITGA3, ACAT1, AGXT, SNAP91, PDCD6IP, PSIP1, NMT1, ABLIM1, RAP1A, RUNX2, OGDHL, RAB11B, CARF, RTN4, HSP90AB1, SH3RF1, VRK1, LYPLA2, PSMC3, ARF3, CTNNA2, EIF3L, TFAP2A, TUFM, ACO1, RTCB, RPS27L, TFAP2E, SNRPD3, SLC25A1, SEC61A2, FOXK1, SSB, CTTN, ENPP3, DOCK1, TRAP1, CANX, AHCYL2, SEC61A1, XPO1, DSP, DPYSL3, EEF1B2, ABCD3, SPICE1, CHMP2A, PCYOX1, DOCK11, SRSF3, CSRP1, MMP2, ACTA1, TRAPPC10, RPS27, PRDX4, HNRNPU, RAB11A, TFCP2L1, TMEM33, RAB14, CHD7, DDX6, ASPH, YWHAH, CHMP4B, PSMC1, RPL3, PSMD11, KAT6B

Column: Table_2.xlsx-biological_regulation-Unnamed_1
Genes (39): ANP32E, RAB11A, CTTN, SDCBP, TFAP2A, FUBP3, YWHAG, RAP1A, HMGA2, TFAP2C, SAR1A, TFCP2L1, PRDX4, MAX, ARHGDIA, PSIP1, HNRNPK, PFN2, HNRNPU, VRK1, MYF6, FOXK1, HSP90AB1, UBP1, YWHAH, TFAP2E, SSB, SMG7, DOCK11, ITGAV, RUNX2, EIF5A, SH3RF1, CARF, ITGA3, CHD7, RAB5B, SPICE1, SSBP1

Column: Table_2.xlsx-signaling-RAP1A
Genes (9): SLC6A5, VRK1, SH3RF1, ITGAV, SDCBP, ARHGDIA, YWHAH, ITGA3, YWHAG
